Paper: PMC7844264
Gene lists read by software from the paper's tables and supplementary files (Rummagene). Names were converted to human gene symbols, whatever the organism studied; row order is not kept.

Column: 41598_2021_82167_MOESM1_ESM.docx-1-Human
Caption: Briefly, cell suspensions were divided into four groups in a 6-well plate, cultured for **1**  Supplementary Information
Genes (8): CXCL10, CXCL9, GAPDH, IL1B, IL6, MMP2, MMP9, TNF
